Paper: PMC5450946
Gene lists read by software from the paper's tables and supplementary files (Rummagene). Names were converted to human gene symbols, whatever the organism studied; row order is not kept.

Column: NIHMS838891-supplement-supp_tables.xlsx-SuppTable16-Unnamed_5
Genes (41): ARHGAP11A, ARHGAP11B, ARHGEF35, ARHGEF5, BOLA2B, CD8B, CFC1B, CHRFAM7A, CHRNA7, DUSP22, FCGR1A, FRMPD2, GPHRA, GPHRB, GPRIN2, GTF2H2, GTF2H2C, GTF2I, GTF2IRD2, GTF2IRD2B, H2BC18, HYDIN, NAIP, NCF1, NPY4R, OCLN, OR2A1, PDZK1, PTPN20, ROCK1, RUMY1, RUMY2, RUMY3, RUMY4, SERF1A, SMN1, SRGAP2, SRGAP2B, SRGAP2C, TCAF1, TCAF2

Column: NIHMS838891-supplement-supp_tables.xlsx-SuppTable18-gene
Genes (25): ARHGEF5, BOLA2, CD8B, CFC1, CHRNA7, CORO1A, DUSP22, FCGR1A, FRMPD2, GPRIN2, GTF2H2, GTF2I, GTF2IRD2, HYDIN, NAIP, NCF1, NPY4R, OCLN, PTPN20, ROCK1, SERF1A, SMN1, SRGAP2, TCAF1, TCAF2

Column: NIHMS838891-supplement-supp_tables.xlsx-SuppTable19-Gene_family
Genes (25): ARHGAP11A, ARHGEF5, CD8B, CFC1, CHRNA7, CORO1A, FCGR1A, FRMPD2, GPHRA, GPRIN2, GTF2H2C, GTF2I, GTF2IRD2, H2BC18, HYDIN, NAIP, NCF1, NPY4R, OCLN, PTPN20, ROCK1, SERF1B, SMN1, SRGAP2, TCAF2

Column: NIHMS838891-supplement-supp_tables.xlsx-SuppTable20-Unnamed_7; NIHMS838891-supplement-supp_tables.xlsx-SuppTable21-Unnamed_0
Genes (29): ARHGAP11A, ARHGEF5, BOLA2, CD8B, CFC1, CHRNA7, CORO1A, DUSP22, FCGR1A, FRMPD2, GPHRA, GPRIN2, GTF2H2C, GTF2I, GTF2IRD2, H2BC18, HYDIN, NAIP, NCF1, NPY4R, OCLN, PTPN20, ROCK1, RUMY1, SERF1B, SMN1, SRGAP2, TCAF1, TCAF2
